Source: Rummagene, which extracts columns of genes from supplementary tables. Genes are given as human symbols even where the study used another organism, and not in the table's order.

Genes (6): GJB1 CLDN11 FA2H ASPA PAH SLC17A5
Column: 41525_2025_533_MOESM1_ESM.pdf-11-Unnamed_1

Paper: PMC12663344
